Paper: PMC11150034
Source: Rummagene, which extracts columns of genes from supplementary tables. Genes are given as human symbols even where the study used another organism, and not in the table's order.

Column: hc9-8-e0454-s001.xlsx-Cluster0-Unnamed_0
Genes (1083): A1CF ABCA5 ABHD17C ABHD2 ABI1 ACBD5 ACHE ACLY ACOT11 ACSL3 ACSL4 ACSS2 ADAM10 ADAM28 ADD3 ADGRG6 ADIPOR2 ADM ADSS1 AFF4 AGO4 AGPAT2 AGR2 AGR3 AGTR1 AHCYL2 AHNAK AHR AJM1 AK4 AKAP13 ALAD ALDOA ALDOC ALKBH5 ALKBH7 AMN ANG ANGPTL4 ANKRD12 ANKRD36C ANKRD37 ANKRD40CL ANKZF1 ANO6 ANTXR2 ANXA13 AOC1 AP3S1 APLP2 APOL1 APOL2 APP APPL2 ARFGEF3 ARHGAP21 ARHGAP26 ARHGAP32 ARHGAP5 ARHGEF28 ARL6IP1 ARL6IP5 ARLN ARMCX3 ARRDC3 ARRDC4 ARSD ARSL ASL ASPH ATOSB ATP10B ATP1B1 ATP2A3 ATP2B4 ATP6AP1 ATP6V0E1 ATP7A ATP8B1 ATP9A ATXN1 ATXN7L3B AZGP1 B2M B3GALT5 B4GALT4 BACE2 BACH1 BAG1 BAIAP2L1 BAZ2B BCAS1 BCL10 BCL2L15 BCL6 BFAR BHLHE40 BIRC2 BKGD BLTP1 BMP2 BNIP3 BNIP3L BRD10 BRI3 BROX BRWD1 BRWD3 BSDC1 BTG1 BTG2 BZW1 C1GALT1 C1RL C1orf21 C1orf210 C6orf141 CA12 CA9 CALCOCO1 CALML4 CAMK2D CAPG CAPN12 CAPN5 CAPN8 CAPZA2 CAST CBLB CCDC107 CCDC183 CCDC186 CCDC28A CCDC68 CCDC88B CCL28 CCNDBP1 CCNG2 CCNI CCNY CD109 CD164 CD24 CD2AP CD44 CD46 CD55 CD59 CD63 CD68 CDA CDC42EP4 CDC50A CDC50B CDCP1 CDH1 CDH17 CDH3 CDHR2 CDHR5 CDK19 CDKN1C CEACAM1 CEACAM5 CEACAM6 CEBPD CEMIP CES2 CFAP44 CFB CFDP1 CHMP1B CHMP2B CHMP4C CHMP5 CHP1 CHPT1 CIB1 CIRSR CITED2 CLCN3 CLDN10 CLDN12 CLDN3 CLDN4 CLDND1 CLIC3 CLINT1 CLMN CLSTN1 CLU CMBL CMPK1 COL17A1 COL27A1 COL4A4 CORO2A COXFA4L2 COXFA4L3 CPD CPEB4 CPM CREB3L2 CREBRF CREG1 CRIM1 CRYBG3 CSAD CSNK1E CST3 CSTPP1 CTBS CTDSP1 CTNNA1 CTNND1 CTSA CTSB CTSD CTSE CTSS CTTNBP2NL CUX1 CXADR CXCR4 CYP3A5 CYP4F12 CYP4F3 CYSTM1 CYTH1 DACH1 DAPK1 DARS1 DAZAP2 DDIT3 DDIT4 DDR1 DDX17 DDX3Y DENND11 DENND4C DEPTOR DHCR7 DHRS3 DHRS7 DHRS9 DHX40 DIAPH2 DIPK2A DNM1 DNM2 DPCD DPP4 DPY19L1 DSC2 DSG2 DSP DST DUOX2 DUOXA2 DUSP1 DYNC1LI2 DYNC2I1 DYRK2 ECH1 ECI2 ECM1 EDEM1 EDEM3 EFHD2 EFNA1 EGFR EGLN1 EGLN3 EHBP1L1 EIF4A2 EIF4B ELF1 ELF3 ELL2 ENO1 ENO2 ENPP4 ENTPD2 EPAS1 EPS8L3 ERBB2 ERBB3 ERBIN ERCC5 ERG28 ERGIC1 ERGIC3 ERLN ERN1 ERO1A ERRFI1 ESYT2 ETNK1 ETS2 ETV6 F11R F3 F5 FA2H FAM107B FAM110C FAM114A1 FAM135A FAM13A FAM162A FAM177B FAM3D FAM8A1 FBXO32 FCGBP FCGRT FCHO2 FEM1C FER1L6 FGD4 FHL2 FKBP1B FLNB FMO5 FNBP1L FNDC3B FOS FOSL2 FOXA3 FOXL1 FOXN3 FOXO3 FOXP1 FRMD3 FRY FRYL FSIP2 FTL FUCA1 FUT2 FUT3 FXYD3 FZD5 GABARAP GABARAPL1 GABARAPL2 GAL3ST1 GALE GALNT18 GALNT3 GALNT4 GAPDH GAS2L3 GATAD1 GATM GBE1 GBP2 GBP3 GC GCC2 GCNT3 GFPT1 GJB1 GLCE GLG1 GLRX GNA13 GNAQ GNAS GNG12 GNS GOLGB1 GOLM1 GOLM2 GOLPH3L GOLT1A GPBP1L1 GPI GPR153 GPR160 GPRC5C GRB10 GRN GSN H1-0 H2AC6 H2BC5 H6PD HABP2 HAS3 HBP1 HDAC11 HDHD3 HECA HEPH HERPUD1 HHLA2 HILPDA HIPK3 HK2 HLA-A HLA-B HLA-C HLA-E HLA-F HLA-G HMGCL HNF4A HOOK2 HPCAL1 HS3ST1 HSD17B11 HSD17B12 HSD17B2 HSPB1 HTATIP2 ID1 IDI1 IDS IFI27 IFI27L2 IFI6 IFITM10 IFNAR1 IFNGR1 IFNGR2 IFT172 IGBP1 IGF2BP2 IGFBP3 IGFBP6 IGSF9B IKZF2 IL10RB IL32 INAVA INO80D INSIG1 INSIG2 INSR IRF2BP2 IRF7 IRF9 ISG20 IST1 ITGA1 ITGA2 ITGA6 ITGAV ITGB5 ITGB6 ITGB7 ITM2B ITM2C JAK1 JAML JUN JUNB JUND JUP KANSL1 KAT6B KCMF1 KCNK1 KCNK6 KCTD11 KDM2A KDM3A KDM4B KDM4C KDM5B KDM7A KIAA0319L KIAA1191 KIAA1217 KIAA2013 KIDINS220 KIF12 KIF13B KIF16B KISS1R KLC4 KLF3 KLF4 KLF5 KLF6 KLF7 KLHL24 KLK11 KMT2C KMT2E KRCC1 LAMB2 LAMB3 LAMC2 LAMP2 LAPTM4A LASP1 LCOR LDAF1 LDHA LDLR LEMD1 LENG8 LEPROT LETMD1 LGALS1 LGALS3 LGALS3BP LGALS4 LGALS8 LGMN LGR4 LHFPL2 LIFR LIMA1 LIMCH1 LIME1 LIPH LMAN1 LMBRD1 LNPK LNX1 LOXL2 LPCAT4 LPIN1 LPIN2 LPIN3 LPP LRAT LRBA LRCH1 LRP1 LRP10 LRRFIP1 LSR LSS LYZ MAFF MAGT1 MAN1A1 MANBA MAP1LC3B MAP3K2 MAPK6 MARCHF6 MARCKSL1 MARF1 MBOAT2 MCL1 MEAK7 MEIS2 MET MGST3 MIA3 MIF MIGA1 MINDY1 MINDY2 MKLN1 MKNK2 MKRN1 MLPH MLXIP MMEL1 MMP1 MMP24OS MNMIP1 MPG MPZL2 MPZL3 MSL1 MSLN MSMO1 MT-ND4 MT-ND5 MT1X MTHFR MTMR11 MTSS1 MTUS1 MUC1 MUC13 MUC17 MUC3A MUC5B MVD MVP MXD1 MXI1 MYO15B MYO6 MYO7B MYOM1 N4BP2L2 NAMPT NARF NBEAL1 NBL1 NBR1 NCOA2 NDNF NDRG1 NDRG2 NEBL NECTIN4 NEDD9 NEFL NEK6 NET1 NFE2L1 NFKBIZ NHSL3 NIBAN2 NMRK1 NOL3 NOSTRIN NPAS2 NPC1 NPC1L1 NPC2 NPDC1 NPEPPS NR4A2 NT5C3A NT5E NTRK2 NUMB NXPH4 OFD1 ONECUT2 OPTN ORAI3 OS9 OSMR OST4 OSTF1 P4HA1 P4HA2 PACSIN2 PAG1 PAK1 PAM PANK3 PARP4 PATJ PBXIP1 PCK1 PCMTD1 PCYOX1 PDCD6IP PDE5A PDE9A PDK1 PDK3 PDZK1IP1 PELI1 PERP PFKFB3 PFKFB4 PFKL PFKP PGAP4 PGK1 PGM1 PGPEP1 PGRMC1 PGRMC2 PHF3 PHGR1 PIAS1 PIAS2 PICALM PIGP PIGR PIK3IP1 PIM1 PITPNC1 PITX1 PJA2 PKM PKP3 PLA2G10 PLA2R1 PLAGL1 PLAUR PLCG2 PLCXD1 PLD1 PLD3 PLEK2 PLIN2 PLOD1 PLOD2 PLS1 PMM1 PNMA1 PNRC1 POF1B POFUT4 POLD4 POR PPARA PPFIBP2 PPP1R16A PPP1R3B PPP1R3C PPP1R3G PPP2R2A PRELID2 PRKAA1 PRKAA2 PRMT2 PROM1 PROM2 PROS1 PRR13 PRR15 PRSS12 PRSS3 PRSS8 PRXL2A PRXL2B PSAP PSD3 PSORS1C1 PTEN PTGR1 PTPRF PTPRH PTPRK PTTG1IP QSOX1 RAB11FIP1 RAB20 RAB25 RAB27B RAB3B RAB40B RAB5B RAB6A RAB8B RABGAP1L RALGAPA2 RAP1GAP2 RAP2B RAPGEF1 RAPH1 RASA4 RASEF RASSF6 RASSF7 RB1CC1 RBCK1 RBPJ RDH10 RDH11 REPS2 RESF1 RETREG2 RETREG3 RETSAT RHBDL2 RHOU RHPN2 RIMKLA RIN2 RIOK3 RIT1 RLF RNASE4 RNASET2 RNF11 RNF128 RNF141 RNF149 RNF152 RNF183 RNF24 RNMT RORA RRAGD RRAS RSBN1L RSF1 RSPH3 RSRP1 RTL8C S100A11 S100A14 S100A6 SACK1A SAMD9 SARAF SAT1 SBF2 SBNO2 SC5D SCAMP1 SCD SCNN1A SCP2 SDC1 SDCBP SDCBP2 SDR16C5 SEC24A SEC31A SEC61G SECISBP2L SEL1L SELENBP1 SEMA4B SEMA4D SERF2 SERINC1 SERINC2 SERINC3 SERPINA1 SERPINA3 SERPINA4 SERPINA5 SERPINB1 SERPINB5 SERPINB6 SERPINB7 SESTD1 SEZ6L2 SFXN3 SGK1 SGPP2 SH3BGRL3 SH3BP2 SH3PXD2A SH3YL1 SHROOM3 SIAE SIPA1 SIRT7 SKAP2 SLC11A2 SLC16A3 SLC17A5 SLC1A1 SLC25A23 SLC25A36 SLC2A1 SLC2A13 SLC35A3 SLC35D2 SLC35E1 SLC35F5 SLC38A2 SLC40A1 SLC44A1 SLC44A4 SLC4A4 SLC50A1 SLC5A1 SLC5A3 SLC67A1 SLC6A6 SLC6A8 SLC9A1 SLCO4A1 SLFN5 SLU7 SMAD3 SMAP1 SMIM14 SMIM22 SMIM24 SMIM31 SMPDL3A SNX33 SNX9 SORBS2 SORL1 SOS2 SOWAHC SOX21 SOX7 SP1 SP100 SPAG4 SPINK1 SPINT1 SPINT2 SPRED1 SQOR SRD5A3 SRI SRSF5 SSBP2 SSBP3 ST3GAL1 ST8SIA6 STARD4 STAT3 STAT6 STAU1 STBD1 STC1 STC2 STIM2 STK24 STK39 STX4 STX7 SUCLG2 SYF2 SYT13 SYT8 TAGLN2 TAPBP TBC1D8B TBX3 TBXAS1 TC2N TCEA3 TCF7L2 TCIM TCN1 TCN2 TCP11L2 TDP2 TENT5A TET2 TFCP2L1 TFF1 TFF2 TFF3 TFPI TGOLN2 TIMP1 TIPARP TJP3 TLCD2 TLE4 TLE6 TLR3 TM2D1 TM9SF3 TMBIM1 TMBIM6 TMC4 TMC5 TMCC1 TMED4 TMED7 TMEM123 TMEM125 TMEM141 TMEM163 TMEM165 TMEM176A TMEM176B TMEM179B TMEM181 TMEM213 TMEM219 TMEM263 TMEM265 TMEM41B TMEM45B TMEM47 TMEM59 TMEM87B TMEM92 TMEM94 TMPRSS2 TMPRSS4 TMTC2 TNFRSF10D TNFRSF11A TNFRSF14 TNFRSF1A TNFRSF6B TNFSF10 TNIK TNIP1 TNRC6B TNS1 TOB1 TOB2 TOR1AIP2 TOX3 TP53INP2 TPBG TPCN1 TPD52 TPI1 TPM2 TPT1 TRAK1 TRAM1 TRAPPC6A TRIB2 TRIM15 TRIM2 TRIM31 TRIM54 TRIM56 TRIM8 TRIQK TSC22D1 TSC22D3 TSHZ2 TSPAN1 TSPAN3 TSPAN5 TSPAN8 TSPO TTC22 TTC3 TTC39A TTC9 TTYH3 TUG1 TUT7 TXNDC17 TXNIP UAP1 UBC UBE2B UBE2H UBL3 UBN2 UFM1 UGP2 UGT2A3 UGT2B11 UGT2B15 UGT2B7 ULK1 UNC13B USH1C USP53 VAMP8 VDAC1 VDAC2 VEGFA VEGFB VIL1 VKORC1 VLDLR VMP1 VNN1 VOPP1 VPS13D VPS37B VSIG1 VWA5A WASF2 WASL WBP2 WDR26 WDR45B WDR54 WSB1 YEATS2 YIPF3 YIPF4 YPEL2 YPEL3 YPEL5 ZBTB1 ZBTB18 ZBTB41 ZC3H6 ZFP36 ZFP36L2 ZG16B ZKSCAN1 ZMYM2 ZMYND8 ZNF160 ZNF217 ZNF292 ZNF395 ZNF518A ZNF654 ZNF91

Column: hc9-8-e0454-s001.xlsx-Cluster1-Unnamed_0
Genes (1288): ABCE1 ABHD5 ACAA2 ACADM ACAT2 ACD ACOT7 ACP1 ACTB ACTL6A ACYP1 ADAT1 ADCY3 ADI1 ADISSP ADRM1 AHCTF1 AHCY AK2 AKR1B1 AKR7A2 AKT1 ALDH16A1 ALYREF AMD1 ANAPC11 ANAPC15 ANAPC5 ANKLE2 ANKRD11 ANKRD9 ANLN ANO1 ANP32B ANP32E ANTKMT ANXA1 ANXA3 AP2B1 AP2S1 APEX1 APEX2 APPL1 APRT AQP3 AQP5 AREG ARHGAP11A ARHGAP29 ARHGDIA ARHGEF39 ARID1A ARL13B ARL2 ARL3 ARL4C ARL6IP4 ARL6IP6 ARMC1 ARPC5 ARPC5L ARPIN ARPP19 ASF1B ASPM ASRGL1 ATAD2 ATAD3A ATAD5 ATG3 ATIC ATP13A3 ATP1B3 ATP5F1D ATP5MC1 ATP5ME ATP5MF ATP5MG ATP6V0B ATP6V0E2 ATP6V1F AUP1 AURKA AURKAIP1 AURKB BANF1 BARD1 BAZ1B BCAP29 BCL2L12 BCL7C BCLAF1 BEX3 BICC1 BIRC5 BLM BLOC1S1 BOLA3 BRCA1 BRCA2 BRD7 BRI3BP BRIP1 BRIX1 BTBD6 BTG3 BUB1 BUB1B BUB3 C12orf75 C19orf53 C1QBP C1orf35 C21orf58 C9orf40 CACYBP CALM1 CALM2 CALM3 CALR CALU CAMTA1 CARHSP1 CARS2 CASP8AP2 CBFB CBX1 CBX3 CBX5 CCDC124 CCDC137 CCDC14 CCDC15 CCDC18 CCDC34 CCDC82 CCDC85B CCM2 CCN2 CCNA2 CCNB1 CCNB2 CCND3 CCNE1 CCNE2 CCNF CCP110 CCT2 CCT3 CCT4 CCT5 CCT6A CCT7 CCT8 CD151 CD320 CDC20 CDC25A CDC25B CDC45 CDC6 CDC7 CDCA2 CDCA3 CDCA4 CDCA5 CDCA7 CDCA7L CDCA8 CDK1 CDK2 CDK2AP1 CDK2AP2 CDK4 CDK5RAP2 CDKN2A CDKN2C CDKN2D CDKN3 CDT1 CENPA CENPB CENPE CENPF CENPH CENPK CENPL CENPM CENPN CENPP CENPQ CENPS CENPU CENPV CENPW CENPX CEP135 CEP15 CEP152 CEP295 CEP55 CEP57 CEP57L1 CEP78 CFAP20 CFL1 CGAS CHAF1A CHAF1B CHAMP1 CHCHD2 CHCHD3 CHEK1 CHLSN CHRAC1 CHRNA5 CHTF18 CHTOP CIP2A CISD2 CISD3 CIT CKAP2 CKAP2L CKAP5 CKLF CKS1B CKS2 CLDN2 CLMB CLN6 CLSPN CLTB CMC2 CMSS1 CNIH4 CNOT9 CNTLN COA1 COMMD4 COMTD1 COPRS COPS3 COPS6 COPS9 COQ2 COTL1 COX17 COX5A COX8A CPAP CPSF3 CRIP1 CRTAP CRYBG1 CSE1L CSNK2B CTBP2 CTCF CTDSPL CTNNAL1 CTPS1 CXCL1 CXCL8 CYC1 CYCS DAZAP1 DBF4 DBI DCBLD2 DCK DCTPP1 DCXR DDB2 DDX11 DDX21 DDX39A DDX39B DDX46 DEGS1 DEK DENR DEPDC1 DEPDC1B DERL3 DESI2 DGCR6L DHCR24 DHFR DHRS7B DHX15 DHX9 DIAPH1 DIAPH3 DKC1 DKK1 DLGAP5 DNA2 DNAJA1 DNAJC1 DNAJC21 DNAJC8 DNAJC9 DNMT1 DONSON DPM2 DRAP1 DSCC1 DSN1 DTL DTYMK DUS1L DUT DYNC2I2 DYNLT2B E2F1 E2F2 E2F3 E2F7 E2F8 EBNA1BP2 EBP ECHS1 ECI1 ECT2 EDN1 EEA1 EEF1B2 EEF1D EEF1E1 EEF1G EI24 EIF1AX EIF2AK2 EIF2S1 EIF2S2 EIF3A EIF3I EIF4A3 EIF4EBP1 EIF4G1 EIF5 EIF5A EIF5B ELAVL1 ELOC ELOVL6 ELP5 ELP6 EMC6 EMC8 EMG1 EMP2 ENOPH1 ENSA ENY2 EPB41L3 ERCC6L EREG ERGIC2 ERH ESCO2 ESD EXO1 EXOSC3 EXOSC8 EXOSC9 EZH2 FABP5 FADS1 FAF1 FAM111A FAM111B FAM161A FANCA FANCB FANCD2 FANCG FANCI FANCL FAR1 FBL FBXO45 FBXO5 FDPS FEN1 FGF19 FH FIBP FIGNL1 FIRRM FKBP3 FKBP5 FLNA FOSL1 FOXM1 FRG1 FUS G3BP1 GADD45GIP1 GAMT GART GCHFR GCSH GEN1 GET1 GGCT GGH GINS1 GINS2 GINS3 GINS4 GLA GLO1 GLRX5 GMCL1 GMNN GMPPB GMPS GNB2 GOT1 GOT2 GPAA1 GPATCH4 GPN3 GPS1 GPS2 GPSM2 GPX4 GPX8 GSTCD GSTO1 GTF2A2 GTF3A GTSE1 H1-1 H1-10 H1-2 H1-3 H1-4 H1-5 H2AC11 H2AC12 H2AC14 H2AC15 H2AC16 H2AC17 H2AC20 H2AC21 H2AC4 H2AX H2AZ1 H2AZ2 H2BC18 H2BC3 H2BC9 H3C10 H3C11 H3C2 H3C3 H3C4 H3C7 H3C8 H4C3 H4C4 H4C8 HACD3 HADH HAT1 HAUS1 HAUS2 HAUS4 HAUS6 HAUS8 HCFC1R1 HDAC2 HDGFL3 HELLS HERC2 HES4 HES6 HINT1 HINT2 HIRIP3 HJURP HLTF HMBS HMGA1 HMGB1 HMGB2 HMGB3 HMGN1 HMGN2 HMGN3 HMGXB4 HMMR HNRNPA0 HNRNPA1 HNRNPA2B1 HNRNPA3 HNRNPAB HNRNPD HNRNPDL HNRNPF HNRNPM HNRNPR HNRNPU HNRNPUL1 HNRNPUL2 HP1BP3 HPF1 HPRT1 HRAS HSP90AA1 HSPA8 HSPA9 HSPD1 HSPE1 HTATSF1 HYI IARS1 ICMT ID3 IDH2 IER3 IER3IP1 IFI27L1 IFRD2 IFT25 IGFLR1 ILF2 ILF3 IMMT IMPA2 IMPDH2 INAFM1 INO80C IPO5 IPO7 IPO9 IQGAP3 ISOC1 ITGAE ITGB1BP1 ITGB3BP JADE1 JPH1 JPT2 KANK2 KATNBL1 KHDRBS1 KHK KHSRP KIF11 KIF14 KIF15 KIF20B KIF21A KIF22 KIF23 KIF2A KIF2C KIF4A KIFBP KIFC1 KLHL23 KLHL42 KLK10 KMT5A KNL1 KNSTRN KNTC1 KPNA2 KPNB1 KRR1 KRT17 KRT18 KRT7 KXD1 LAGE3 LBR LDHB LIG1 LIMS1 LMNB1 LMNB2 LRP11 LRR1 LRRC26 LRRC45 LRRC58 LRRC59 LRRCC1 LRRFIP2 LSM2 LSM3 LSM4 LSM5 LSM6 LSM8 LUC7L2 LY6E LYAR MACROH2A1 MAD2L1 MAGOH MAGOHB MALSU1 MAP3K20 MAPRE1 MASTL MAZ MBD4 MCM10 MCM2 MCM3 MCM4 MCM5 MCM6 MCM7 MCM8 MCMBP MCUB MCUR1 MEA1 MELK METRN METTL26 METTL4 METTL9 MFAP1 MGME1 MGMT MGST1 MICOS10 MIS18A MIS18BP1 MKI67 MLEC MLH1 MMAB MMD MMS22L MND1 MNS1 MOCS2 MORC4 MPDU1 MPHOSPH9 MRE11 MRM2 MRPL11 MRPL12 MRPL14 MRPL16 MRPL17 MRPL18 MRPL20 MRPL27 MRPL3 MRPL34 MRPL37 MRPL38 MRPL41 MRPL42 MRPL51 MRPL52 MRPL57 MRPS10 MRPS11 MRPS15 MRPS16 MRPS2 MRPS25 MRPS26 MRPS34 MRPS6 MRPS7 MRTO4 MSH2 MSH6 MTAP MTCH1 MTCH2 MTFP1 MTG1 MTHFD1 MTHFD1L MTHFD2 MTLN MTRFR MUC6 MXD3 MYBL1 MYBL2 MYCBP MYH10 MYO19 MYO5C MYOF MZT1 MZT2A MZT2B NAA10 NAA38 NAA50 NABP2 NAE1 NAP1L1 NAP1L4 NASP NAXE NBN NCAPD2 NCAPD3 NCAPG NCAPG2 NCAPH NCAPH2 NDC1 NDC80 NDUFA11 NDUFA6 NDUFB10 NDUFB2 NDUFB6 NDUFS5 NDUFS6 NDUFS8 NDUFV1 NEDD1 NEDD8 NEIL3 NELFE NEMP1 NETO2 NFATC2IP NFE2L2 NFIB NFIC NFYB NHLRC2 NHP2 NME1 NME2 NME4 NOLC1 NOM1 NOP56 NOP58 NPM1 NPM3 NQO2 NR2C2AP NRGN NRM NSD2 NSD3 NSL1 NSMCE4A NT5DC2 NUBP2 NUCKS1 NUCLEOLIN NUDC NUDT1 NUDT15 NUDT21 NUDT5 NUDT8 NUF2 NUP107 NUP155 NUP188 NUP205 NUP50 NUP54 NUP58 NUP85 NUSAP1 NXT1 OAZ1 ODC1 OGFRL1 OIP5 OLA1 ORC1 ORC6 OSGEP OXCT1 PA2G4 PAFAH1B3 PAGR1 PAICS PAQR4 PARD6A PARK7 PARP1 PARP2 PAWR PAXX PBK PBRM1 PBX3 PCBD1 PCBP1 PCLAF PCMT1 PCNA PCNT PDAP1 PDCD5 PDS5A PDS5B PDXK PEG10 PFDN2 PFN1 PGP PHB2 PHF19 PHF5A PHLDA2 PHTF2 PIGX PIH1D1 PIN1 PITHD1 PKMYT1 PLEKHJ1 PLK1 PLK4 PLP2 PMF1 PMS1 PNKP PNN POC1A POGLUT3 POLA1 POLA2 POLD1 POLD2 POLD3 POLE POLE2 POLE3 POLE4 POLQ POLR1E POLR2E POLR2H POLR2I POLR2K POLR2L POLR3K POP5 POP7 PPIA PPIF PPIG PPIH PPM1G PPP1CA PPP1R14B PPP5C PRADC1 PRC1 PRDX2 PRDX3 PRDX6 PRELID1 PRIM1 PRIM2 PRKDC PRMT1 PRPF19 PRPF4 PRPF40A PRPS1 PRPS2 PRPSAP1 PRR11 PRRG4 PRTFDC1 PSAT1 PSIP1 PSMA2 PSMA3 PSMA7 PSMB2 PSMB3 PSMC3 PSMC3IP PSMC5 PSMD1 PSMD14 PSMD2 PSMD7 PSMD8 PSME2 PSME3IP1 PSMG1 PSMG2 PSMG3 PTBP1 PTGES3 PTMA PTTG1 PUF60 PUM3 PUSL1 PXMP2 RAB5IF RAB8A RABL6 RACGAP1 RAD1 RAD18 RAD21 RAD23A RAD51 RAD51AP1 RAD51C RAD54L RALA RALBP1 RALY RAN RANBP1 RB1 RBBP4 RBBP7 RBBP8 RBFA RBL1 RBM17 RBM25 RBM8A RBMX RBP1 RBX1 RCC1 RCC2 RCCD1 RCN2 RDX REC8 RECQL RECQL4 RFC1 RFC2 RFC3 RFC4 RFC5 RFWD3 RHEB RHNO1 RHOA RHOBTB3 RIBC2 RIF1 RMI1 RMI2 RNASEH1 RNASEH2B RNASEH2C RNF126 RNF168 RNPS1 RPA1 RPA2 RPA3 RPL18A RPL21 RPL22L1 RPL23A RPL27 RPL35 RPL36A RPL39L RPL4 RPL7A RPL8 RPP21 RPP30 RPS12 RPS16 RPS17 RPS2 RPS20 RPS23 RPS3 RPS3A RPS4X RPS5 RPSA RRM1 RRM2 RRP1B RRP7A RSRC1 RTKN2 RUSC1 RWDD1 SAC3D1 SAE1 SAMD1 SAP30 SARNP SASS6 SCCPDH SCML1 SDF2L1 SDHAF3 SEC11A SELENOH SEPHS1 SEPTIN11 SERBP1 SET SF3A3 SF3B2 SFN SFPQ SFTA2 SGO1 SGO2 SHCBP1 SHMT1 SHMT2 SHTN1 SIGIRR SIGMAR1 SIVA1 SKA1 SKA2 SKA3 SKP2 SLBP SLC1A4 SLC20A1 SLC25A1 SLC25A10 SLC25A11 SLC25A19 SLC25A3 SLC25A39 SLC25A40 SLC25A5 SLC25A6 SLC27A2 SLC2A4RG SLC39A3 SLC43A3 SLC71A2 SLC7A5 SLF1 SLF2 SLFN11 SLFN13 SMARCA5 SMARCB1 SMARCC1 SMC1A SMC2 SMC3 SMC4 SMC5 SMC6 SMCHD1 SMIM29 SNRNP25 SNRNP40 SNRNP70 SNRPA SNRPA1 SNRPB SNRPD1 SNRPD2 SNRPD3 SNRPE SNRPF SNRPG SNU13 SNX5 SPAG5 SPATA33 SPATS2 SPC24 SPC25 SPDL1 SRM SRP9 SRRM1 SRRT SRSF1 SRSF10 SRSF11 SRSF2 SRSF3 SRSF7 SSBP1 SSNA1 SSR3 SSRP1 SSX2IP STAG1 STIL STMN1 STOML2 STUB1 STX2 SUCLG1 SUGP2 SUMO2 SUMO3 SUPT16H SUZ12 SVIP SYNE2 TACC1 TACC3 TAF15 TAGLN2 TALDO1 TBC1D10B TCEA1 TCERG1 TCF19 TCHP TCOF1 TCP1 TECR TEDC1 TEDC2 TEX30 TFAM TFDP1 TFPI2 TGFBR3L THAP7 THOC3 THOC6 THOP1 THRAP3 TICRR TIFA TIMCC TIMELESS TIMM10 TIMM13 TIMM8A TIPIN TK1 TLCD4 TLN2 TMA7 TMEM106C TMEM107 TMEM109 TMEM14A TMEM14B TMEM14C TMEM160 TMEM18 TMEM237 TMEM238 TMEM38B TMEM97 TMPO TMUB1 TMX1 TNFRSF12A TNS4 TOMM40 TOMM5 TOMM6 TONSL TOP2A TOPBP1 TOR2A TOR3A TP53I13 TPGS2 TPM3 TPR TPRKB TPX2 TRA2B TRAP1 TRAPPC2L TRIM28 TRIM37 TRIM47 TRIM59 TRIOBP TRIP13 TRIR TRMT112 TRNAU1AP TSEN15 TSN TSPAN4 TTF2 TTK TTL TUBA1B TUBA1C TUBA4A TUBB TUBB4B TUBB6 TUBG1 TUBGCP3 TUFM TUSC3 TXN2 TXNL4A TXNRD1 TYMS U2SURP UBA2 UBAC1 UBALD2 UBE2C UBE2D2 UBE2I UBE2L3 UBE2M UBE2N UBE2S UBE2T UBR7 UBTF UCHL5 UFD1 UHRF1 UMPS UNG UPF3A UPF3B UQCC2 UQCC3 UQCRC1 UQCRH UQCRQ URI1 USP1 USP14 USP37 USP48 UTP11 VBP1 VDAC3 VMA21 VPS25 VPS29 VRK1 WBP11 WDHD1 WDR1 WDR62 WDR76 WEE1 XPO1 XRCC1 XRCC2 XRCC4 XRCC5 XRCC6 YBX1 YEATS4 YWHAB YWHAE YWHAH YWHAQ ZC3H18 ZCRB1 ZDHHC12 ZDHHC6 ZFP91 ZGRF1 ZMYND19 ZNF367 ZNF724 ZWILCH ZWINT

Column: hc9-8-e0454-s001.xlsx-Cluster2-Unnamed_0
Genes (263): ACAA1 ALDH1A3 ANKRD1 ANXA1 ANXA11 ANXA3 ANXA4 AP1S3 APEX1 APIP AQP5 ARF4 ATP5F1A ATP5F1E ATP5MC3 ATP5MF ATP6V1F B9D1 BAX BBLN BCL2L1 BCL9L BDNF BEX3 BEX4 BICC1 BID BMP4 C1QBP C1orf116 C1orf122 CAV2 CCN1 CCN2 CCND1 CCT3 CD63 CD74 CD9 CDK6 CFLAR CITED4 CLDN2 CLIC5 CNN3 COPB2 COPS9 CORO1B COXFA4 CST6 CTDSPL CXCL1 CXCL5 CXCL8 CYBA DAD1 DCBLD2 DDX5 DEFB1 DKK1 DMKN DPYSL2 EBNA1BP2 EDEM2 EDN1 EEF1G EFEMP1 EHBP1 EHF EIF2AK4 EIF3G EIF4A1 EIF5B EZR FAIM2 FAM3C FGF18 FGFBP1 FKBP1A FOLR1 GABRP GADD45GIP1 GIPC1 GLDC GLS GNL3 GNPAT GSTP1 GTF2I HIF1A HSP90AB1 HSPA4 HSPG2 HYAL2 IFI27L2 IFITM2 IFITM3 IFT57 IL18 ISG15 ISOC2 ITPA KLK10 KLK6 KLK7 KRT18 KRT19 KRT23 KRT7 KRT8 KRT80 LDHB LSM10 LY6D LY6E LYPD2 MAGED1 MANF MAP9 MICOS13 MMP7 MRPL33 MRPS12 MSN MT-ATP6 MT-ND1 MTCL1 MUC20 MUC6 MXD4 MYDGF MYL9 MYO1C MYOF NBDY NDUFA13 NDUFAF8 NDUFB10 NDUFB2 NDUFS5 NDUFS6 NICOL1 NIPAL3 NKD1 NME1 NME2 NME3 NTMT1 NTN4 NXN PALMD PARK7 PHB1 PHPT1 PINK1 PLK2 PMEPA1 POLR2L PPA1 PPIB PPP1R14B PRAG1 PRDX1 PRSS23 PSMB5 PSME1 PXDN PYCARD PYGL RABAC1 RARRES2 RBP1 REEP5 REXO2 RNASEK RPL10A RPL13A RPL15 RPL18A RPL19 RPL23 RPL27 RPL27A RPL3 RPL31 RPL37 RPL37A RPL38 RPL4 RPL5 RPL6 RPS10 RPS13 RPS16 RPS17 RPS19 RPS23 RPS24 RPS26 RPS27 RPS27A RPS27L RPS7 RPS9 RRBP1 RRM2B RSL1D1 SAT1 SCEL SCGB3A1 SEC11C SEC61A1 SEC61B SELENOM SF3B5 SLC12A2 SLC25A6 SLC26A9 SLC6A14 SPNS2 SRM SRP14 SSB SSR2 SSR3 SSR4 ST6GALNAC4 STRAP SYNGR2 TACSTD2 TCEAL4 TESC TFPI2 TGFB2 TGFBR2 TIGAR TIMM17A TIMM8B TJP1 TM2D2 TM4SF1 TMEM132A TMEM205 TMSB4X TNFAIP2 TNFRSF12A TNFRSF21 TNFSF15 TOP1 TPM4 TRIM16 TRIM5 TRIP6 TSLIG3A UBL5 UQCR11 VCP VSTM2L WWC1 YWHAG ZBTB38 ZMAT3 ZNF593

Column: hc9-8-e0454-s001.xlsx-Cluster3-Unnamed_0
Genes (197): ACY1 ADIRF AK1 AKR1B10 AKR1C3 AKR7A3 ALDH1L2 ALDH2 ALDH3A2 AMN ANXA10 APRT ARPC1A ARPC1B ASS1 ATP5F1B ATP5F1C ATP5F1D ATP5IF1 ATP5ME ATP5MJ ATP5MK BRI3 C19orf33 CALB2 CALML4 CCK CCPG1 CDH17 CEACAM5 CEBPB CEBPG CES2 CHAC1 CHCHD10 CIAO2B CISD3 CLDN7 COX4I1 COX5A COX5B COX6B1 COX7A2 COX7A2L COX7C COXFA4 CSTB CTH CTSE CYP2S1 CYSTM1 DESI1 DNPH1 ECI1 EDF1 EFHD2 EIF1 EIF4EBP1 EIF6 ELOB EPS8L3 ESRRA FAU FER1L6 FTL GHITM GMDS GPX2 GSTK1 GSTM4 GSTP1 H1-0 HGD HINT1 HPGD IDH1 IQGAP2 ISG20 ITPKA JPT1 KCNE3 LGALS3 LGALS4 LGMN LYZ MGAT4B MGST3 MIA2 MMP1 MMP28 MSRB2 MTHFD2 MUC5AC MUCL3 MVP MYEOV MYL12A MYL12B MYO1A NAPRT NARS1 NDUFAF2 NDUFB9 NDUFS7 NIBAN1 NOP10 NQO1 OCIAD2 PCK2 PDGFA PGLS PHGDH PHGR1 PLAC8 PLCD3 PNPLA4 POLD4 PPDPF PRR13 PRSS1 PRSS2 PRSS3 PSAT1 PYCR1 RBCK1 REG4 RPL12 RPL19 RPL27 RPL28 RPL29 RPL31 RPL32 RPL35 RPL36 RPL37 RPL38 RPLP1 RPLP2 RPS13 RPS14 RPS18 RPS23 RPS28 RPS29 RSL24D1 S100A14 S100A16 S100A6 S100P SBDS SEPHS2 SERF2 SERPINB1 SESN2 SH3BGRL3 SLC16A1 SLC1A5 SLC25A3 SLC31A1 SLC3A2 SLC43A1 SLC67A1 SLC7A11 SLC7A5 SLPI SMIM22 SMIM26 SOD1 SPINK4 STARD10 TALDO1 TFF1 TFF2 TM4SF5 TMBIM6 TMEM33 TMEM45B TRIB3 TRNP1 TSPAN8 TST TXN UGT1A1 UQCRQ UST VIL1 VILL VSIG1 VSIG2 WARS1 WSCD1 XBP1 XPOT YARS1 YIF1A ZNF706

Column: hc9-8-e0454-s001.xlsx-Cluster4-Unnamed_0
Genes (520): ACTB ACTG1 ADGRE5 AHCY AKIRIN2 ANAPC11 ANAPC15 ANLN ANP32B ANP32E AP2B1 AP2M1 AP2S1 AQP3 ARHGAP11A ARHGAP19 ARHGEF39 ARL6IP1 ASPM ASRGL1 AURKA AURKAIP1 AURKB BANF1 BCL2L12 BCLAF1 BIRC5 BORA BRD8 BUB1 BUB1B BUB3 C12orf75 CACYBP CALM1 CALM2 CALM3 CASP6 CAVIN3 CBX1 CBX3 CBX5 CCAR1 CCDC18 CCDC34 CCDC88A CCNA2 CCNB1 CCNB2 CCNF CCNG1 CCSAP CCT4 CCT5 CCT6A CCT7 CD47 CDC20 CDC25B CDC25C CDC27 CDCA2 CDCA3 CDCA8 CDK1 CDK16 CDK2AP2 CDK5RAP2 CDKN2C CDKN3 CENPA CENPC CENPE CENPF CENPK CENPM CENPN CENPW CENPX CEP20 CEP55 CEP70 CEP78 CHCHD2 CHD4 CIP2A CIT CKAP2 CKAP2L CKAP5 CKS1B CKS2 CLIC1 CLTA CMC2 CNIH4 CNTRL COMMD4 COPS8 COQ2 CORO1C COX17 COX8A CSE1L DAZAP1 DBF4 DCAF7 DCTN3 DCXR DDX39A DDX39B DEK DEPDC1 DEPDC1B DESI2 DHFR DIAPH3 DKC1 DLGAP5 DNAJA1 DNAJC8 DTYMK DYNC2I2 DYNLL1 ECT2 EFCAB11 EIF5A EMC9 ENY2 ERH ESRP1 EWSR1 EXPH5 FAABTP FABP5 FDFT1 FKBP3 FNBP4 FOXM1 FSAF1 FUBP1 FUNDC1 G2E3 GAS2L3 GCHFR GEN1 GGH GIPC1 GLA GLO1 GLRX5 GNAI2 GNB2 GOT1 GPN3 GPSM2 GRK6 GSTO1 GTF2A2 GTPBP6 GTSE1 H1-10 H2AX H2AZ1 H2AZ2 H3-3B HACL2 HAGH HAUS4 HDGF HINT2 HJURP HLTF HMG20B HMGA1 HMGB1 HMGB2 HMGB3 HMGN1 HMGN2 HMGN3 HMGN5 HMMR HNRNPA1 HNRNPA2B1 HNRNPA3 HNRNPC HNRNPDL HNRNPH3 HNRNPK HNRNPL HNRNPM HNRNPR HNRNPUL1 HNRNPUL2 HP1BP3 HSP90AA1 HSP90AB1 HSPA8 HSPD1 HSPE1 HSPH1 HYLS1 IDH2 IGFBP4 ILF2 IMMP1L INCENP IQGAP3 ISOC2 ITGAE ITGB3BP JPT1 KATNA1 KCTD9 KHDRBS1 KIAA0586 KIF11 KIF14 KIF15 KIF18A KIF18B KIF20A KIF20B KIF22 KIF23 KIF2C KIF4A KIF5B KIFBP KIFC1 KMT5A KNL1 KNSTRN KPNA2 KPNB1 KRT17 KRT18 LBR LDHB LMNA LMNB1 LMNB2 LSM3 LSM4 LSM5 LSM8 LY6E MACROH2A1 MAD2L1 MARCKS MAZ MDH1 MED21 MELK MICOS10 MIS18A MIS18BP1 MKI67 MORC4 MORF4L2 MPHOSPH9 MRPL18 MRPL22 MRPL47 MRPL51 MRPS15 MRPS9 MTCL2 MXD3 MYEF2 MYH10 MYO5C MZT1 MZT2A MZT2B NAA38 NAP1L1 NASP NCAPD2 NCAPG NCAPG2 NCAPH NCEH1 NDC1 NDC80 NDE1 NEK2 NMU NONO NPM1 NSD2 NSFL1C NUCKS1 NUCLEOLIN NUDC NUDCD2 NUDT1 NUDT15 NUF2 NUP37 NUP98 NUSAP1 ODF2 OIP5 PA2G4 PAF1 PARK7 PARPBP PBK PCBD1 PCBP1 PCBP2 PCLAF PCM1 PCMT1 PCNT PDAP1 PEG10 PFN1 PGP PHACTR4 PHF19 PIF1 PIH1D1 PIMREG PIN1 PKP4 PLIN3 PLK1 PLP2 PNN PNRC2 POC1A POLR2E POLR2K POLR2L POP5 POU2F1 PPIA PPIH PPM1G PPP1CA PPP1CC PPP1R10 PPP2R5C PPP2R5E PRC1 PRDX3 PRKDC PRPF40A PRPSAP1 PRR11 PRRC2A PSMA2 PSMA4 PSMB2 PSMB3 PSMB5 PSMC3 PSMC5 PSMD2 PSMD8 PSMD9 PSME4 PSMG2 PSPC1 PSRC1 PTGES3 PTMA PTMS PTTG1 PXMP4 RAB8A RABL6 RACGAP1 RAD21 RALBP1 RAN RANBP1 RANGAP1 RBBP6 RBBP7 RBM42 RBM8A RBMX RCCD1 REEP4 RHEB RNF26 RNF5 RPA3 RPL39L RPSA RRM1 RSRC1 RTKN2 RUVBL1 RUVBL2 SACK1D SAFB2 SAP30 SAPCD2 SASS6 SCLT1 SEC11A SEPHS1 SEPTIN7 SET SF3B2 SFPQ SGO1 SGO2 SHCBP1 SKA1 SKA2 SKA3 SLC25A5 SLIRP SLTM SMARCA4 SMARCE1 SMC1A SMC2 SMC4 SMS SMTN SNRNP25 SNRPA SNRPB SNRPC SNRPD1 SNRPF SNRPG SNX5 SPA17 SPAG5 SPC25 SPDL1 SRGAP2 SRGAP2C SRP9 SRRM2 SRRT SRSF3 SRSF7 SS18 SSNA1 SSRP1 STIP1 STK17B STMN1 SUMO2 TACC3 TBCD TCP1 TECR THOC2 THRAP3 TIMM10 TIPE1 TIPRL TK1 TLN1 TMEM106C TMEM14A TMEM160 TMPO TMT1A TMX2 TOMM40 TOMM6 TOP2A TPM3 TPR TPRKB TPX2 TRIM28 TRIM59 TRIOBP TRMT112 TROAP TTF2 TTK TUBA1B TUBA1C TUBA4A TUBB TUBB2A TUBB4B TXNDC12 TYMS UACA UBALD2 UBAP2 UBB UBE2C UBE2S UBE2T UPK1B UQCC2 UQCRFS1 USP14 USP16 VBP1 VDAC3 VPS29 WBP11 XPO1 XRCC5 XRCC6 YBX1 YBX3 YWHAE YWHAQ ZCCHC17 ZDHHC12 ZMYM1 ZNF165 ZWINT

Column: hc9-8-e0454-s001.xlsx-Cluster6-Unnamed_0
Genes (74): ALKBH1 ALOXE3 BTG2 BTN2A2 C11orf96 CCNL1 CD70 CDKN2AIP CIART CLK1 CNBD2 CRTC2 CWC25 DNAJB4 DUSP10 FNIP1 FRAT2 GADD45B GADD45G GEM GPBP1 GUCA1B GULP1 H2BC26 HSPA2 HSPB1 JMJD6 KLF10 KLF11 KLHL28 LBH LSMEM1 MAFA MAFB MAP1LC3A MYLIP NFIL3 NOCT NR1D1 NRARP OGA OSGIN1 PER1 PGF PLA2G4C PLCG2 PLD6 PLEKHF2 PMAIP1 POU3F1 PPP1R15A PPP4R3A PPP4R4 PRX PTBP2 RAET1L RASD1 RELB RHOV RND1 RRAD RSRC2 RSRP1 SESN1 SNAI1 TENT5C TNFAIP3 TSPYL2 TUFT1 VASN ZNF267 ZNF296 ZNF622 ZNF844
